Paper: PMC7538811
Source: Rummagene, which extracts columns of genes from supplementary tables. Genes are given as human symbols even where the study used another organism, and not in the table's order.

Column: Table_4.XLS-intersectGenes-Gene
Caption: IRGs (589 upregulated and 113 downregulated) in both groups are indicated in Figures 2F,G (**Supplementary Table 4**)  Intersection of differential IRGs  Click here for additional data file
Genes (363): RNASE6 AKR7L NECAB2 ACKR1 CD200R1 PIK3AP1 AKR1C3 SLFN12L CSF2RB AGTR2 MSMB IRF8 FDCSP GAPT SASH3 CD4 LRRC25 HPGDS TUBB4A SPN CD180 FCER2 GFY TRPM5 FCRL1 SERPINA9 CLEC4C TSPAN19 CD300C FOXN4 GPR183 SELL GPX2 LST1 EVI2B LILRA1 RUBCNL GNRH2 KLHL6 ZACN CABYR MNDA DOCK2 CCL13 CPLX2 SIGLEC7 B4GALNT4 JCHAIN RTN1 CD19 MAGEA1 CLEC4G SLAMF6 CLC GIMAP6 ODC1 SCIMP PTGER4 ETNPPL GPR174 ITLN1 KRT1 PTPRQ CYBB TNFSF13B CCR5 PIK3CG KLHL4 FXYD4 WIPF1 PROZ PLA2G10 CPA3 SLC1A3 CYTIP CXCL13 FMO2 PRKCB TLR8 LRRC26 GLP2R KLRD1 PKHD1L1 SOHLH1 CLEC6A FCGR3A FCGR2B ADAMDEC1 LTF PDPN ARHGAP15 BTK HAL SH2D1A ADH1B ADPRHL1 BPIFA2 RNF186 DNASE2B MAFB CCL14 HLA-DQA1 CADM3 IL10RA LILRA5 ITK SPIB GZMK PPARGC1A S100B AMPD1 IL7R FLT3 CD209 CNR2 NCKAP1L XIRP1 EOMES CRTAM CMKLR1 LCN6 FCGR2C IL1B CCL18 INSL4 LILRB5 ZNF831 RGS1 SIT1 GBP5 CD226 RCSD1 SLC31A2 NUGGC AMBP CD300LG MS4A7 IGSF6 PRG4 SIRPB2 PTPN22 P2RX7 CR1 SAMSN1 CD69 CRB2 CASS4 PTPRO DOK2 MCEMP1 TAGAP MARCO PTGDR SACK1F TESPA1 LY86 GGTA1 IGLL1 TLR10 CCR4 C1QC P2RY10 OGN CR2 LAX1 NKAIN1 CD163 OGDHL SLAMF7 MS4A6E CD86 CXCL6 CXCL11 IL16 AKR1C2 SLAMF8 CD3G TMEM236 LCP2 RASGRP4 ICAM3 CHRNA5 PTX3 CYSLTR2 HPR THPO ABI3BP PILRA LILRA4 KCNE1 FCN1 BCL2A1 BTLA MCHR1 FCRL4 SIGLEC10 GIMAP5 PTPRC PLEK F13A1 SLCO2B1 BARX1 VEGFD INHA IKZF1 GIMAP8 ADAMTS8 IL22RA2 TAT CD48 CD79A DACT2 GFRA2 HES6 C1QB CD79B ALOX5AP CCL23 KBTBD8 ABCD2 CXCL9 TMEM273 CCR2 KRT79 CLEC4D SIGLEC9 SAA2 MS4A4A MSR1 NIBAN3 DKK4 CD33 MRC1 TIFAB C3AR1 CD80 C1orf141 FCRL3 FCRLA LAPTM5 GRK1 TNFSF8 KLRC4 EVI2A KLRC4-KLRK1 IGL SLAMF1 ITGAM SAMD3 BLK TMED6 WDR72 SIGLEC14 MPEG1 CSF1R C7 FCGR1A PI16 TNFRSF8 CXCL10 CCL19 EPYC CCR8 GPR34 GLIPR1 CBR1 ABCC8 HGD TFEC HSD11B1 TESC KCNQ2 ARHGEF6 DCSTAMP FPR3 ATOH7 TNFRSF13B CD28 CD84 CD1E LAIR1 TMEM212 PYHIN1 THEMIS AOAH IRF4 VSIG4 FPR2 SLA GPIHBP1 CASP5 S100P PITX2 CD53 CALHM6 NLRC4 CD22 TLR4 HAVCR2 GIMAP4 DDC TRAT1 GPR84 HS3ST3B1 HMGCS2 FYB1 CLEC10A LILRB2 PDCD1LG2 STAP1 SH2D6 PDX1 IGLL5 IL2RA FOLR2 COL6A5 NPW VSTM1 RGS18 ENO3 RSPO1 PTGDS BCAN TMIGD3 AKR1C1 NLRP3 GBP4 CELF3 GPR65 CRYBA2 AIF1 FPR1 SCGB1A1 TBX10 TPSD1 COL6A6 AQP9 MS4A1 TCL1A SPINK4 A4GNT CLEC4A OR2I1 IL21R FCER1A TIMD4 SIRPB1 ASPNAT ICOS NR0B1 IL10 CYP4F11 TLR7 CCL1 NAIP CLEC17A CCL21 CYTH4 CD300E P2RY12 OLR1 P2RY13 MS4A6A

Column: Table_2.XLS-ImmuneDiff-gene
Caption: (1,092 upregulated IRGs and 302 downregulated IRGs) were included in the immune score group (**Supplementary Table 2**)  Differential IRGs estimated by immune score  Click here for additional data file
Genes (772): CHI3L1 WFDC6 FOXI3 F7 GFI1 DEPDC7 SLC28A2 UCHL1 SACK1F APOC2 WAS LST1 CLEC4G POU4F1 SPI1 C1orf162 SPINK6 PAX5 SAMD9L CD1E CHRNB2 HLA-DPB1 CCL3 ARHGAP30 SIRPB1 FCN3 PYHIN1 ARHGAP9 ABCD2 ATOH7 JAML GIMAP2 LY86 DNASE2B BPIFA1 PTGDR CD300A CDX1 CCR2 PTPN7 CD27 AKR1C2 FCMR RFX6 IGLL5 PILRA TAGAP SST CCL26 CNR2 CXCL6 GPR15 IL27 KCNJ10 TMIGD3 ADAMDEC1 UBD GPR65 GBP1 CXCL9 LCN15 FBN3 TASL SLCO2B1 CD80 BTK TESC SLC7A7 LAX1 MT1M SOST RASAL3 PTCRA MUC5AC CD37 CD2 SASH3 OPRD1 UBE2U NKG7 OSCAR AIM2 TMEM212 MSR1 KLRB1 PLD4 PTPRC IL13RA2 KCNK13 HPGDS BPIFB4 FXYD4 HAMP LILRB2 PRF1 PDCD1LG2 DLX5 RGS1 MMP25 GPR183 LTA FASLG SLC38A8 GBP4 TMEM190 ADPRHL1 CCL19 LCP1 PEAK3 CD244 CD1B CD180 ABI3 MS4A14 IDO1 PRMT8 UBASH3A FERMT3 AOAH MRC1 TTC16 MYCN FCGR2C PDCD1 IL7R LTB OGN FCER2 HLA-DMB DPEP2 ZAP70 SIGLEC1 SPINK4 ICAM3 CALHM6 TMIGD2 GIMAP7 EOMES LCN6 ETNPPL GIMAP6 NXF3 PPP1R16B CXCL10 IKZF3 CCR1 ASPNAT MCHR1 KEL CALCA KCNE1 S100P CD22 EYS IL12RB1 CD70 A4GNT HLA-DOB APOC1 INPP5D MAGEA3 TNIP3 SP140 NCR3 CD1C CR2 HLA-DRB5 SIGLEC8 CD3G C7 SLC1A3 APOBEC3G CCNA1 SPATC1 KCNQ2 RHOXF1 CSF2RB CXCR6 GPR55 SEPTIN1 PROZ PTPRQ CLEC17A LCNL1 SLC6A4 HAVCR2 KLHL6 GAPT CD8B CLEC2L OSM SAMHD1 ITGB2 KLRC4 CCL13 RASGRP2 CD72 CXCR3 ITGAD C16orf54 DOK2 NKX2-3 INHA CELF3 RNF186 RCOR2 ANKS4B CCL8 RTN1 SLC31A2 SAMSN1 FLT3 FCRL3 MS4A1 GZMA NCF1 IL22RA2 APBB1IP ZNF831 TMED6 TIPE2 PIK3AP1 ATP6V0D2 HMGCS2 BIRC3 GGTA1 MZB1 XIRP1 LILRB3 PLA2G7 CD14 NKAIN1 CD40LG GALNTL6 TLR8 NR0B1 CD3E CYP2F1 ITGB7 TSPAN32 SAXO5 ARHGAP25 P2RY13 CD48 CD300LG TLR7 CD74 TMEM150B FCN1 VEGFD CD79B TFEC CTLA4 FCER1G RUBCNL GPR25 CD5 HLA-DPA1 KLHL4 HAPLN3 IKZF1 WIPF1 CCL5 PARP15 IL9R BCAN HLA-DRB1 GIMAP8 GMFG GFRA2 HLA-DRA CLEC4A PRG4 FCGR1A HTRA4 CD79A NLRP3 UNC5D IL2RB ENO3 SLAMF7 TTC24 FGR CHIT1 KRT1 ARHGEF6 GIMAP4 NCR1 FMO2 DNAJC5B CDHR4 B2M RUNX3 CFP CD1A FSTL4 NCF2 CCR5 IL1B ADH1B CLEC10A ANKRD18B CD300LF CD200R1 RNASE2 FGD2 CD300E HPR JCHAIN C3AR1 NFAM1 TMEM52B DACT2 GRAP2 VSTM1 ACAP1 PLA2G10 SLC16A14 CRYBA2 FPR2 MYO1F IL24 NCF4 NAIP TBC1D10C BPIFA2 CLEC9A HCST MAGEA1 OVCH1 NPY4R BFSP2 NCKAP1L CASKIN1 KLRD1 GPR34 TAT BIN2 COL2A1 C1orf141 TSPAN19 IL4I1 BLK VPREB3 STX11 PTAFR CPLX2 IGSF6 SLC38A3 FPR1 APOBEC3A EXOC3L4 F13A1 IL16 DLX6 EREG IGLL1 HSD11B1 MMP9 TNFRSF9 TMEM59L PIK3R6 TREML1 CD3D COL25A1 CD226 NOL4 VTN FGL1 ATP4B ASB2 GBP5 PTPN22 IRF8 BPIFB2 FOXP3 CPA3 TRPV2 CXXC4 OR2I1 PLA2G4A HLA-DQA2 CD6 OGDHL UPK3B PDX1 COL6A5 AGAP2 SCGB1A1 GNRH2 SIGLEC16 CLEC4E CCL4L2 SMKR1 IGL ITIH1 CRB2 MS4A6A PKHD1L1 PTPRO MARCO VSIG4 CABYR RBM46 NLRC4 GPIHBP1 KLRC4-KLRK1 AZU1 DLL3 MSI1 CCR7 GPT2 PTX3 CRLF1 MCEMP1 P2RY8 COLEC11 AANAT MEFV HLA-DOA LILRA4 CTSW SLC7A2 ASGR2 LSP1 SIGLEC9 COL6A6 TRPM5 KBTBD8 SLC10A4 THPO NOS2 TNFRSF8 LCK CMKLR1 PYDC1 DCSTAMP TNFRSF17 GPX2 ZACN CEACAM8 CDH18 CLEC6A ZNF683 CCR4 CLC AMPD1 PROC LPXN SAMD3 GPR84 TMEM236 PSMB9 S100B IRF4 IFNG CCL1 AQP9 SLC5A12 CD163 LAG3 CD86 POU6F2 ADGRE1 SAA2 HOXC11 TNFRSF13C CD53 HOXC12 SYCP2L SCGB3A1 CD84 PLA2G2D PTGER4 MNDA MAGEA6 HK3 SLC25A21 TNFSF8 LILRA5 TPSD1 CHRM3 CD28 SUSD3 LTF BARX1 CCL23 ALOX5AP GLIPR1 KRT83 ODC1 SCIMP SLAMF6 CYBB ARHGAP15 MAP4K1 MILR1 SIT1 C1QA DDC CALML3 CASP1 LCP2 DOCK2 NPW ITGAX CSF1R KRT79 LGI3 SHISAL2A C11orf21 TESPA1 GPNMB AKR7A3 TLR4 LAT2 FOXN4 TRAF3IP3 CCL4 P2RY10 GIMAP5 BTLA EVI2A STUM FCGR3A AGTR2 CBX2 C22orf15 ITGAL ITM2A PARVG AIF1 CYTIP GREB1 CBR1 TNFSF13B GIMAP1 RNASE6 SPIB CYTH4 CD247 SOHLH1 FPR3 LGALS2 CD52 LILRB4 FCGR2B FAM78A LAIR1 ATP6V1C2 CD4 EBI3 SIX2 CCL17 MSMB KLRC1 DKK4 CASP5 CCL18 TREM2 LRRC26 LILRA1 CST7 CXCR4 HLA-B ICOS IL2RG FYB1 CLEC7A IL18RAP SERPINA9 CLEC12A TIGIT CD33 CCR8 CD96 MYBPC2 MS4A7 SLC15A3 PTGDS GZMH IL21R GZMB ITLN1 FCRL1 CYP4F11 CLEC4D GZMK CASS4 B4GALNT4 SIRPG CXCL11 TIMD4 GNLY MCOLN2 SH2D6 IL10RA SLC29A4 DQX1 TNF FCRLA RARRES1 SLAMF8 CTCFL CLEC4C ITK CRTAM KIF1A ATP6V1B1 MAFB DCAF12L2 LILRB5 CADM3 CD101 AREG ABCC8 NRROS HES6 PRKCB ALX3 FOLR2 GFY PRAM1 SCML4 NPC1L1 AGER NIBAN3 VWA5B2 NLRC3 SLA GPR174 C2CD4D MS4A6E NCOR2 ALOX5 CCL21 WDR72 SPN HS3ST3B1 ADAMTS8 AMBP L1CAM PLEK CORO1A SNX20 WARS1 ITGAM SIRPB2 CR1 TLR10 TMEM273 HOXC13 STAP1 SIGLEC7 TBX10 CCL14 LILRB1 ERVMER34-1 FCRL4 TIFAB KLHDC7B HHATL CXCL13 AKR1C3 FUT7 SELL HGD ACKR1 SIRPA TERT IL10 CLCNKA TRAT1 APOE KCNU1 LRRC25 C17orf78 ZBP1 INSL4 PDPN SIGLEC11 HLA-DQA1 HCK LILRA6 NECAB2 THEMIS GLP2R LY9 LAPTM5 FCER1A FDCSP GAS2 CGA LRFN2 CD40 MS4A4A PPARGC1A HLA-F SCML2 CRABP1 XCL2 LYZ OR4C6 CARD16 SLAMF1 RSPO1 CIBAR2 ABI3BP POU2AF2 DOCK8 TUBB4A APOL3 MATK CXorf65 PITX2 KLRK1 PIK3CG EVI2B SAA4 C1QB CIITA P2RX7 PSTPIP1 HAL SHISAL2B C1QC AKR1C1 GAB3 SIGLEC14 CYSLTR2 SLFN12L APOH GRK1 PIK3R5 TNFRSF13B CSF2 AKR7L BCL2A1 EPYC SELPLG SFTPC CD19 CD69 OLR1 TCL1A CHRNA5 CD274 IL2RA SLA2 RGS18 SIGLEC10 TYROBP CREB3L3 TFF3 ERVH48-1 ACSM5 MPEG1 CD300C P2RY12 SH2D1A SOX11 PI16 HLA-DQB1 RASGRP4 DUSP2 RCSD1 GNGT2 RAC2 SERPINA6 NUGGC CD209 CD8A
